Paper: PMC5938058
Gene lists read by software from the paper's tables and supplementary files (Rummagene). Names were converted to human gene symbols, whatever the organism studied; row order is not kept.

Column: 12276_2018_Article_65.nxml--Enzyme
Caption: and several enzymes from other metabolic pathways have been found to be multifunctional (Table **1**)  The non-canonical roles of metabolic enzymesHK2PGIPFK-1AldolaseGAPDHPGKPGMENO1PKM2LDHPDHACO2MDH1FBP1TSDHFRMVKGMPSKHKMTHFD2HMGCS2EHHADHG6PDGDHSHMT
Genes (17): PFKM G6PD ACO2 FBP1 MVK DHFR ENO1 GMPS EHHADH PDP1 HMGCS2 GAPDH MTHFD2 HK2 KHK MDH1 PKM
